Paper: PMC13714090
Source: Rummagene, which extracts columns of genes from supplementary tables. Genes are given as human symbols even where the study used another organism, and not in the table's order.

Column: 125_2026_6857_MOESM1_ESM.pdf-1-PAX4
Genes (19): ALDH1A3, CHGA, CHGB, ENTPD3, GLP1R, HIPK2, MAFB, NKX2-2, PAX4, PCSK1, PCSK2, PRKAR1A, SIX2, SIX3, SLC2A1, SLC2A2, SLC30A8, TXNIP, UCN3
